Source: Rummagene, which extracts columns of genes from supplementary tables. Genes are given as human symbols even where the study used another organism, and not in the table's order.

Genes (6): FOSL1, JUNB, FOSL2, BACH2, BATF, MITF
Column: 41556_2023_Article_1169.pdf-20-Motif_Transcription_factor

Genes (9): PSG5, PSG11, PSG7, PSG4, PSG2, PSG6, PSG1, PSG9, PSG3
Column: 41556_2023_1169_MOESM13_ESM.xlsx-Extended_Data_8f-PSG; 41556_2023_1169_MOESM13_ESM.xlsx-Extended_Data_8g-PSG; 41556_2023_1169_MOESM3_ESM.xlsx-Supplementary_Table_6-Unnamed_158
Caption: chromatin states of patient and control samples at both bulk and single-nucleus levels (Fig. **1**)  Supplementary Tables 1–9

Genes (414): NECTIN1, RFPL4B, PLCXD2, GLB1L2, RDH13, SCN3A, PAQR7, ZNF703, TINCR, SOHLH2, TAB3, APOBEC3A, KRT86, EGLN3, SLC38A1, GPAT3, ARL4C, MFAP3L, PLAC1, PPP2R2C, GRK7, TNNI1, BLID, COASY, TMEM229B, TAP1, SYT12, ACVR2B, SYNPR, OR51B5, TULP1, DDIT4, BLACAT1, SLC5A6, ASAP3, MX1, HLF, PSG7, FAM131B, FCGR2C, C3orf49, EFS, CRYBG2, OR52E8, SLC39A14, EZHIP, OR52P1, BEND5, TTC39A, SYNGR3, PBX4, TNFSF10, OAS2, RAB4B, RAP1GAP2, ALPG, USP46, CBY2, SEMA7A, RHCG, KCNK12, HEATR9, CD200R1L, C19orf67, TIPARP, CD69, NEK10, GPC3, ARHGAP8, GREM2, MYT1L, MAN1A2, PTGER3, SLC43A2, RGS1, CLC, KDELR3, NCMAP, FAM171B, THEM5, ANGPTL6, VXN, FAM50B, OR56A3, ACP3, PLSCR1, POU2F3, TSC22D3, USP18, PARP9, SPATA21, SLC1A6, DBNDD1, CAMSAP3, ADAM12, OAS3, STEAP4, ADAMTS4, MORN3, PLD5, NHSL1, ELOVL7, RHOBTB1, ANKRD18A, OR52E6, FHOD3, TRIM17, MTMR7, TMEM225B, PPP4R4, DNAJB13, VSIR, OPTC, SLC7A4, MAP3K19, SDC1, MAL, LZTS3, P2RY6, ALK, PATE2, DACT2, RAP1GAP, CHGB, GPNMB, MAGEA8, TREML2, FZD10, LPAR2, SLC25A35, PSG3, SEMA3B, OR52D1, ERV3-1, ARMH4, ABCA9, NECTIN3, KRT80, PROM2, LYPD6B, HOPX, SYT8, CHKB, PCSK6, CREB3L2, SESN3, AGXT, PGF, CDH8, PLEKHA6, MAN1C1, ALDOC, ST18, CRYBA1, C11orf91, SLC10A1, ERVW-1, ADHFE1, TMEM132C, NOS3, SVEP1, POTEF, PLA2G7, IL37, ITM2B, NCCRP1, SPIRE2, STK31, HERC6, NOTUM, FRZB, SLC7A5, SLC68A1, ADAMTSL4, SERINC5, CSF3R, NOX5, PTCRA, ASTN2, PARP12, MLLT1, OR6B1, CD200, SH2D7, WWC1, SYNC, IFI27, PDLIM2, OAS1, XAF1, MC1R, DMC1, SH3TC2, IFITM1, CYP2A6, SPHK1, FBLN1, TLE6, PSG5, BCL2, IFIH1, PYCR1, RAB11FIP5, OR7D2, SLC6A15, DEPDC7, RAB3B, RYBP, LGALS13, SCNN1B, FAM156A, MAGEA10, GABRR1, PCSK1N, NOS2, CSH1, RHOV, INSL4, IFI44L, LRP8, ERVV-2, GREP1, DCX, OPHN1, NAT2, FURIN, ACSBG2, CLDN2, LRRC8E, PPP2R2B, EGFR, ISM2, GRM2, GABARAP, SPATA31G1, CELF3, SLC6A12, AICDA, MRGPRE, CSF3, LGI4, AMN, RAB6B, TPPP3, LOX, CITED4, TRPV6, CRACDL, EPSTI1, TMEM54, NT5DC4, FAM131A, OTOF, CYP19A1, MX2, TRIM14, LY6G6C, LY6E, SPESP1, SLC28A1, HAPLN3, IGSF5, CD52, MTMR10, LGALS3BP, FSTL3, SULT2B1, MINDY4B, PRKCZ, TNFRSF12A, SERPINA10, RAB36, DDR1, SLCO4A1, GGT5, OR52N2, AFAP1, TACC2, IFI6, ISG15, PHYHIPL, RSPH14, XKRX, GDF15, GH2, GALNT3, C6orf141, SLC7A2, CALCR, FHDC1, FAM180A, TMEM278, EPHB6, SUGCT, GLDN, CRH, TCF7L2, IL33R, SERPINE2, MLIP, ADGRL3, THSD4, PAK1, BEX2, TFPI2, KCNN4, LURAP1, CSMD3, LNPEP, PTK2B, RRAD, ETV4, CCDC33, PSG2, GPR37L1, PSG9, RXFP3, PGCKA1, SLC39A8, ARSI, TGM2, CAMK4, HS3ST3B1, SLC4A7, TUBB3, CDYL2, MAFF, CD99L2, MUC20, HS3ST2, TXK, P2RY2, IL17RE, PSG4, BPGM, MARCO, TNNI2, ANO1, C4orf36, ZBP1, IL17D, FLT4, SLC4A8, LYPD5, NHSL3, EMP2, FAT2, STS, VEGFA, HSPB8, CRACD, VWA5A, ILDR2, RAB6C, HSD11B2, NSG1, PLPP7, IGSF9, SYNPO, AFF1, SLAMF6, HPCA, TRMT9B, RIPOR2, NUAK2, HSD17B1, PPP1R14C, KISS1R, GULP1, SDK1, TMEM40, SLC2A3, IFI44, TESMIN, KCTD17, TC2N, ABHD17C, DUSP16, GNB5, PPP4R3C, ALPP, EXPH5, CITED2, CISH, ST3GAL4, SRCIN1, CGA, MAGIX, SLC52A3, INAVA, IL17REL, ST3GAL1, SCIN, OR52N4, CAPN6, LIN7A, SCML4, VIL1, USP27X, OR56B1, OR52N1, DNASE1L3, CMPK2, PSG1, MYO7B, ATXN7, PIP5K1B, PSCA, CILP, ERVV-1, LAD1, MISP3, BORCS5, ENDOU
Column: 41556_2023_1169_MOESM3_ESM.xlsx-Supplementary_Table_5-Unnamed_1
Caption: chromatin states of patient and control samples at both bulk and single-nucleus levels (Fig. **1**)  Supplementary Tables 1–9

Genes (2387): RPS23, SLC35D1, CERS6, INF2, OSBPL10, CHRDL1, CCDC85B, CLDN5, UNC13D, BACH1, SSBP2, PRKG1, RNF220, HLA-DQA1, PERP, ETV6, FAM110B, RRAS2, RAB11A, CLIC4, HECW2, BMP1, RALGPS2, PAPPA2, FTL, CDK8, CHODL, ITIH5, NSD2, PKP4, PRKCE, SMCHD1, CAMSAP2, FCGR2A, EIF1, IL1RAPL1, SMAD9, RERG, HAND2, TMSB10, OST4, CMKLR1, DIP2B, EIF4H, LGALS9, NRG3, CD55, PPP1R12B, PKD2, ATP10A, COL4A3, SMOC2, GAB1, DGKG, MPDZ, GLRX, GRAMD2B, SNRNP70, RAB3IP, AFF1, CSH1, LTBP2, CFAP161, PDZRN3, FHOD3, SAMD4A, GUCY1A1, CHD2, KLRD1, DLC1, TBC1D19, TUBA1B, RPS24, C9orf153, CCDC85A, GADD45B, TNFAIP3, ANKRD28, PARD3B, ATP6AP2, NR3C2, EBI3, NCK2, AZIN1, CDC42BPA, ADGRG6, PTPN13, PIK3R1, GSK3B, AHR, RAPGEF4, ERRFI1, TTBK2, ITM2B, SLC23A2, RPS6KC1, STEAP4, CLU, JUND, PGCKA1, COL4A5, CHSY1, DUSP9, ADCY3, ST8SIA6, SLC27A6, SLC38A1, CNTN5, GNAQ, TLR4, LRRC7, SMAD3, PPP3R1, CPLANE1, SLC39A8, FOXN3, CLIP2, SOD2, EEF2K, PPARG, FAM135A, ATP11A, PITPNC1, SLIT2, NR3C1, MOCS1, HILPDA, BPGM, GRB2, ZCCHC2, DSC3, CLK1, BCL2, TOP6BL, LAMA2, LAMP1, ABR, ITGA1, LAP3, P4HA1, MEDAG, HEYL, RPL4, ANXA6, SMARCA2, COL17A1, FDX1, MRTFA, BMPR2, VCL, ESRRG, KRABD1, IPMK, KIAA0040, STX18, ACTG1, NR6A1, SRGN, PDGFD, SERTAD2, PHLDB2, RCOR1, PLEKHH2, RAD51B, CCDC146, EPAS1, DNAJB9, TMTC2, EGLN1, NCALD, POLR2L, SLC2A11, ST3GAL6, SDK1, TENT5A, CRISPLD2, ANO6, OMD, NRG2, COL5A2, CREB5, CADM1, TLR2, MDFIC, GPHN, ALDH1A2, NDP, BET1, FOXP2, ZBTB46, MPPED2, COLEC12, NKTR, PLCB1, ASPM, HERC6, PFKFB3, DDAH1, SYNE2, PEG3, GNAS, CMSS1, GCNT2, SAP18, NMD3, LHFPL6, CARHSP1, GJA5, ZFAND5, SUPT3H, TSPAN18, CSDE1, INSR, CACNA1D, BTG1, IFITM3, RAB3GAP1, ID4, GALM, DSCAM, ABLIM1, RSU1, NPAS2, RPS2, DNAAF9, PHKA2, PPP1R9A, PALM2AKAP2, SAT1, HDAC4, CCDC144A, SRGAP2B, NR1D2, EVL, ANPEP, A2M, ERVH48-1, TRIM25, ISLR, CAPZB, ATOH8, ZMIZ1, PSMB4, CSF3R, ACTN4, NRXN3, FUT8, RPS13, TRERF1, ESAM, NBEA, CEP126, SLC3A2, TRIM14, RAB31, FLNB, SLC26A2, SUMF1, MAPK14, FAM120B, LGMN, BICC1, TPCN1, WNT3A, TPST1, ETV5, SLC12A8, FKBP5, EIF4A3, CDC14B, PCCA, EIF4G2, MT-ND6, MAP3K4, STOX2, AREG, RFLNA, SLC4A8, HLA-C, RBBP6, UNC5C, SLC7A5, HIBCH, PLXNA4, SUN2, GSTP1, ADAMTS18, TAOK3, ACAD11, PTGDS, ZFAT, STK17A, C11orf96, ELL2, GRIP2, TDRP, EMILIN2, MDM2, AASS, TUBB, ENOX1, ISG15, CHCHD3, HOOK2, ITGA9, TUSC3, TFRC, ERI1, NALF1, ABI3BP, PLCL2, B4GALT5, STK26, MXD1, KANSL1, PRKCH, TNFAIP2, FBXO11, NFE2L1, SRGAP2, ABCG2, RAC1, HLA-B, ARPC2, RPL6, BABAM2, HPCAL1, MPZL1, ADAMTS6, MITF, SPIRE1, MAP3K8, RDH13, SESN3, CLMB, FYN, RSAD2, LVRN, RPS3, LEF1, TOP1, RELL1, MFAP3L, PFKFB4, BAZ2B, UBE2E1, ANTXR2, ANKRD12, ERC2, RPS14, CCDC68, JAM2, ACADVL, MYOM1, MYH11, SLC9A9, COL4A1, SHROOM2, SET, CEBPD, ARMC9, EDNRB, DOCK8, RNF144B, MED12L, CDK19, FANCC, SCN7A, EHD1, AMPD3, ULK1, TEAD3, ADARB2, ZNF521, PDLIM1, PARP1, GRIK4, ANKFY1, LYVE1, CD74, OXR1, FGF12, ACSL4, GRB14, SP100, SMOX, PLSCR1, DAZAP2, TWIST1, ADAM19, BNIP3L, PPFIBP2, MICU3, HOMER1, ADCY9, EXT1, LONRF2, RHOBTB3, SLC43A2, THSD7A, PMP22, FIGN, RIMKLB, SLC2A3, STAT1, IL1RAPL2, SH3PXD2A, PRH1, KATNBL1, ANKRD11, DYNLL1, TMBIM6, FAT4, CACNA1C, TIMP1, DLGAP2, MYL9, PCDH1, COXFA4L2, FGD5, STK40, EVA1B, TFPI, ARGLU1, GAS1, CBLB, UCK2, ST6GALNAC3, MATN2, PXN, BACH2, TMEM45A, RPL10A, OAS2, SELENOW, ATP1B3, HIF1A, INVS, PARP12, KIRREL1, ARHGEF6, SLC49A4, SELENOM, PARVB, KATNAL2, TBXAS1, KRT8, CD14, ATP8B4, PCNX1, RBFOX2, ANKDD1A, RIN3, KIAA0232, RFC3, COL6A2, MAFB, APP, AHNAK, TRIM22, CRLF1, SLIT3, MBNL1, ANKRD36C, TPT1, CAPN6, PDGFC, IDO2, GEM, FAM20C, KIAA1549, KMO, SLC44A2, PHACTR1, ARHGAP42, LPP, SORT1, SPTBN1, LRCH2, MT2A, CTDSPL, LIMS1, PUDP, IRAK3, TNFAIP8, UQCRB, EEF2, PIAS2, ABTB2, HSPG2, CD46, SAMD5, CD99L2, JARID2, SNX6, TBC1D1, WNT4, SPON2, NAA11, VOPP1, XAF1, SEPTIN11, S100P, KIFC3, CCSER1, RASGRP2, BBS9, CLIC5, ALMS1, COL5A1, RBM47, THBS1, MAN2A1, DDR2, HDAC5, HPSE2, GATA2, RPTOR, SLC44A1, CGNL1, TRIM33, HBB, FBXL7, SNAP23, TNS1, COX7A1, LY6E, SCARA5, NCOA3, HUNK, MUC15, ASAP2, RNF152, MRTFB, OGN, DUSP22, ZNF704, LCOR, RND3, AGMO, FHL2, ACSS1, PTPRG, PARVG, CD63, DVL3, IFIT2, VKORC1, OAS1, FAM107B, APOL6, DGKH, PHLDA2, ACTN1, EEF1A1, RPS15, CYP7B1, ESR1, PPP1R14B, IFI44L, RGS12, PPFIBP1, MRC1, IGFBP7, PRR15, TCEAL4, HMOX1, PLCH1, AOAH, CCSAP, ANKRD33B, LIMD1, LURAP1L, COL1A2, GNB4, SNX29, GPX4, LMO2, PHACTR2, DYNC2I1, HSD11B2, SAMSN1, NPAS3, IFI16, LPIN1, HMCN1, IGFBP2, SLC37A3, TBC1D4, CYTH3, NR2F1, EEF1D, TIPARP, DYRK1A, CD36, ELMO1, VGLL3, ASAP1, RNASE1, ADCY5, DIAPH2, CALD1, NFIB, PALD1, CHN1, TPM1, CECR2, LUM, LIMA1, IGSF5, MCTP2, HEXIM1, ZNF254, GASK1A, CENPF, UTY, ISM2, PTP4A2, RASA3, SERPINE2, B2M, RPS29, CAVIN1, RIGI, RPS27, FRMD3, GMDS, CFH, SIRAL2, NIPAL1, MRPS6, KIAA1671, ADGRD1, INPP4B, EGFR, ITPR2, ENDOU, BBX, RBMS3, KANK1, UBR2, SLC7A2, MPP7, PRRC2B, HBA1, LSM14A, MAP7, CDYL2, KIF1B, RPLP1, TBX3, ATP2B4, GLIS3, TEAD1, CSF1R, CCNH, SCLT1, SIK3, DHRS3, TMOD3, PTPN14, ATAD1, HACE1, EBF1, ANKFN1, CPNE8, WWC2, HSP90B1, EZH2, NUMB, XPR1, SORBS2, ANXA2, MECOM, SEMA3B, CDH11, DAAM2, NCOA7, SLC19A2, C1R, TNFRSF1B, PDIA3, CELF2, ZEB2, PLA2R1, VIM, PRKAR2B, CCL3, LITAF, ATP5F1E, TOR1AIP2, ADD3, SGMS1, MYO9B, PKNOX2, GOLGA4, USP25, INHBA, ABHD3, GGT5, IL1RAP, SPTSSA, CHST2, SPTLC3, HSD11B1, LIN28B, CCND3, SBDS, GALNT15, TTC3, PTGFR, RGL1, MSR1, ABCA1, PIP5K1A, COL3A1, NBL1, COL1A1, EFHD1, PTN, GRB10, RIN2, TMSB4X, CD200, GPC3, MS4A4A, PAPPA, PIM3, TCHH, PKD1L1, HLA-A, SHANK2, ATXN7, GBP1, GLI3, PPDPF, FBN1, ITPRID2, C2CD5, TMIGD3, FSTL3, MERTK, CPXM1, NUAK1, MT-ND2, SLC41A2, ZNF609, ATXN1, PRDM6, ABHD12, PALLD, ACKR3, ATXN10, SETX, SLC20A1, PAMR1, ACBD6, MTMR10, HERC3, PTMA, SHANK3, SERINC5, TCF3, MMP11, COL6A3, BLCAP, OSBPL9, DPYSL2, KAZN, IDO1, MYO5A, COL15A1, PAM, RAD23B, CANX, UAP1, SP3, TRIM62, EPS15, SPATS2L, PTPRK, RNF149, VPS53, USP9Y, RIPOR2, SLC38A6, SYNPR, TAGLN, PPA1, FOXJ3, PIP5K1B, CORO2B, SMIM14, CORO6, RPL11, SLC1A3, PLA2G4A, NAV1, CRYBG1, PDE3A, CABLES1, NKAIN2, AKT3, PCSK6, RPL3, JAK1, ZNF618, PIK3CB, MAP3K13, PIK3R3, ADIPOR2, GH2, CREB3L2, CREBRF, BRWD1, SORBS1, FIG4, ULK4, F13A1, EPS8L1, MFHAS1, LYPD6, MAN1C1, PDZK1IP1, TAF1D, ITPRIPL2, ROS1, KALRN, PABPC1, PRR16, EPHB2, CDK17, ARHGEF26, SOS2, ARL4C, MAF, PCED1B, CCL2, SEPTIN6, PLTP, PARM1, MLLT3, DENND4A, PRDM1, CPEB3, TLL1, ITGAV, STK3, SERPING1, TRPM2, STAT5B, PLPP7, RUNX1T1, ARHGEF7, PPP1R14C, SEMA6D, PPM1L, ETS2, EML6, RESF1, SDC1, SNX25, CAMK2D, UGCG, PHACTR4, MT-CO3, GOLGB1, MMRN1, DAB2, JAG1, PCYOX1, STAB1, FCHSD2, HLA-DQB1, FNDC3B, BMPER, DEPP1, ITGB8, CD163, CRYBG2, LYPLA1, ADHFE1, MINDY2, PSG2, HMGB3, PSPC1, UGDH, CACNA2D3, ERV3-1, DLK1, RFTN1, PLPP3, FAM53B, MEF2C, APBB1IP, PAG1, PLXND1, EFNA5, LPL, CNNM2, SKP2, RPL41, PDCD4, TSKU, PRIM2, SRGAP2C, WDR20, STON1, ITGA6, MAPRE2, FHIT, CMYA5, CBR3, AHNAK2, XAGE2, BLTP2, ARHGAP10, FMNL2, AKAP13, DIP2C, RNF213, OAS3, CRYAB, PGF, TBX2, PTK2, CHIC2, ADK, APBB2, AXL, PNPT1, CUX1, WARS1, PALS1, COL21A1, ATP5F1B, ABHD17C, SLF2, KCNQ3, FRYL, IGFBP5, ADGRA2, BCAR3, ENTPD1, PDE3B, EXPH5, PTPRM, CHML, FLI1, CD81, CENPP, MTFR1, DPP4, PRKN, CDR2, NOS1AP, ARHGAP8, DCN, RPL13A, CPAP, RPS18, CSNK1G1, EIF4G3, PSD3, SERF2, CHST7, NABP1, HES1, ARHGAP28, ZSWIM6, DYNC2H1, CEP295NL, ATF3, EIF3A, POLR1F, MTSS1, AOPEP, SLC11A1, HSPB6, PIK3C2B, PLA2G7, WT1, MX1, PPP2R2A, FGD4, LAIR1, POLK, CDH13, PBX4, CD59, TMEM59, NFKBIA, GCA, BASP1, PHLPP1, COL14A1, PKIB, NACA, TJP1, MEIS2, COL6A1, PSMB1, FGFR1, RFX3, FBLN5, SND1, USP9X, HNRNPDL, MAP3K5, TBX5, UBB, BST2, SRSF3, LGALS14, LAMA4, SRSF5, LRRC1, GJC1, TNS3, SLC16A10, KIF26B, IL18R1, GHR, DYSF, APOD, PREX2, IFNAR2, KLHL23, ADGRA3, ANXA1, ITPR1, EEPD1, TCF12, GALNT18, GLDC, SMS, LGALS3, INPP5D, TRPV6, OLFM2, SLC60A2, FTH1, ZNF117, ATP10D, TTN, GABRE, CPPED1, FLNA, GULP1, RBPJ, CPED1, ENAH, RPSA, SH3GLB2, CRACDL, ENG, ARF1, SERPINB2, CARD11, JUP, SECISBP2L, BMP5, C1QC, DOCK5, EIF2AK2, ZNF90, PPM1K, FGD2, PRSS12, EPHA3, GREB1, FAM13A, IL6ST, DDX5, ADM, KYNU, GFOD1, MEIKIN, SLC39A11, LPCAT1, FRZB, EXTL3, DRC8, IRF9, PRKAG2, NAV2, MYO1E, UCHL1, COBL, NOTCH3, MED13, LRRFIP1, STRBP, CERCAM, REEP3, PIP4K2A, FABP4, ECE1, MORF4L2, HSPBAP1, CD24, CACHD1, MACF1, MZT2B, S100A6, VPS13D, UBC, FER, IL33R, AEBP2, SPATA13, PSG8, CLIP1, ADAP2, ABCA6, RBFOX1, COXFA4, CTTNBP2, ARHGEF10, EZR, ABI1, RALGAPA2, LDB2, LNX1, MT-ND1, RMDN2, VWF, GPNMB, COG5, C1S, P4HB, IL1B, ANK3, CSH2, PARP14, GNG12, FGF13, ZFPM2, GPC4, NHS, PARP9, RYK, MAPK10, FN1, C1orf21, CCND2, ZNRF3, RPL28, CERS4, ITSN1, CSHL1, COL6A6, HS3ST3B1, MB21D2, DOK6, KIF16B, CPEB4, HIF3A, LRBA, PLAC1, AMOTL1, RYR2, MAPK8IP3, CD82, BCR, PRDX6, GTF2IRD1, TRMT9B, PPP1CB, TMEM100, CSGALNACT1, CARD18, PDLIM2, RAPGEF2, USP53, PDK4, TENM3, SIPA1L3, EXOC6B, ZFP36, PAK1, STXBP4, POR, HERC5, TMCC3, CILK1, PSG5, DHRSX, MT-ATP6, C1QTNF1, ATG9B, PDE9A, FAM171B, ANKRD36, OPHN1, MX2, VAV2, EEA1, HIP1, GALNT6, CACNB2, CMPK2, CAP2, MIF, NECTIN3, MLLT1, SLCO2A1, ZNF554, AFAP1, ASPH, RYR1, HSP90AA1, LRMDA, USP18, FNDC3A, CATSPERB, PTPRJ, SLC40A1, CCDC92, SLC6A8, SYNE1, SIPA1L2, SLC7A8, YBX1, LSS, SAMD9, LIMS2, ADAM12, ATG7, GJA1, PTPRF, SYTL2, TWIST2, HSPB8, DTNA, PXDN, REPS2, DDX60L, PTPRT, C1orf115, MYL12A, TIMP3, TRPC4, ANKRD10, CTSL, RDX, AFAP1L2, USP24, STAT4, RPL32, MYO9A, TAC3, TRIM24, STXBP5, FAR1, SMC5, GREB1L, PDE5A, SLC35D4, FAM120AOS, IL16, SRPK1, CRIM1, ARHGAP44, POLD4, TNRC6B, FHDC1, ZDHHC14, LIMCH1, RPL10, SEMA6A, TACC1, PDGFRB, CLMN, LRP6, PPP3CA, GIMAP8, TBC1D5, AMD1, CD163L1, KAT6B, RPL23, PSG6, SGMS2, C2orf72, ASPSCR1, MAGEA10, NCOA2, PCGF5, TPM2, FAT1, RPS12, CTNNB1, VPS13C, CEBPB, GABARAPL1, STK32B, TMEM106B, BNIP3, RPS9, FHL1, CTSB, MEF2A, PRUNE2, TMEM184A, SHROOM3, ROR1, PRL, ERG, RABGAP1, PLXDC2, TTC7B, SPINT2, FOS, ROBO2, EPB41L2, DDHD1, RB1, ID1, LGALS13, ST6GAL1, MT-ND3, LDLRAD4, HSD17B1, NPC2, SLC5A3, NKD1, L1TD1, TMEM132C, NOD1, SERPINF1, MED13L, RAB30, PEX3, PLAGL1, RYBP, EFEMP1, SSC5D, ARHGAP32, SYN2, ARHGAP26, NOTCH2, RPS6KA2, ANKUB1, SNRK, STRA6, PHYHIPL, PGM3, RBM3, SQSTM1, PDLIM3, ZFAND3, CALM1, MTMR1, SOX6, DUSP5, PPP1R15A, NR2F2, MYO10, FOSL1, ARL5A, SPTB, AKAP6, BSG, CEP192, SULF2, P2RY14, STARD13, CHD7, SMAD6, ZNF385B, GM2A, MMS22L, NOTCH4, FOXO1, PBX3, ZNF703, VMP1, TESK2, DIAPH3, ADAM10, PLS3, DSP, ACER2, TRAPPC9, PLPP1, SNX13, COMMD10, FRMD4A, TAFA2, EMP1, KLHL5, PRNP, SPOCK1, ARHGAP21, ANKRD30A, PDE8B, BCO2, SPRED1, NCMAP, AFDN, FEZ2, VWCE, SVEP1, PARP8, SNTB1, CNKSR3, VSIR, PARD3, TEK, SSH2, IFIT3, OLAH, RGN, ADGRF5, SPATA6, MTM1, IFI44, RRAD, GREM2, SBF2, HIPK2, PSAP, DEPDC1B, CYP26B1, LAMC3, CYYR1, S100A4, POSTN, PEG10, CRTC3, FNBP1, LGALS3BP, ARRB1, HSPA1A, LPAR1, SNCAIP, RBP4, KDM5B, PROM1, LDB3, RPS28, RPL8, KISS1, HSD17B2, FOSL2, TACC2, HLA-G, PARVA, NEDD9, LAMC1, CPM, MAGI1, TBC1D2B, GRHL2, EDIL3, ATXN7L1, WWC1, HELZ, LY86, REV3L, MAST4, SHPRH, SLAIN2, TIMP2, DUSP1, SCFD2, AOC1, RPL14, ANGPT2, SRGAP1, CYRIB, RAB18, C1GALT1, WNT5A, CARMIL1, DLEU7, RBMS1, FBLN2, SIAH2, PLXNC1, MBOAT2, SCAPER, EHBP1, KCNK1, BAZ1B, SCN1A, SASH1, PLAC8, ATP5F1A, OLFML2B, UBE2J1, GNG11, ZNF208, DOCK2, RPL26, PDS5B, APOLD1, HRH1, SEC11C, NFAT5, CD200R1, SPARCL1, TBL1XR1, PRCP, STAT2, MBNL3, FAM162B, NEBL, LMAN2, TET3, IL1R1, SLC39A6, THRB, PCSK5, GRHL1, HERC1, DKK1, DAPK1, SLC10A7, JUN, CFD, POGLUT3, YPEL2, PCNX2, RGCC, MT-ND4L, GBP4, GNAI1, CHI3L2, DNM2, RPL19, TBC1D22A, GCM1, CAST, ZNF516, SETBP1, CCND1, MGAT4A, SH3TC2, SRSF2, CALM2, DOCK3, GDA, UBASH3B, CDO1, CGA, CAB39L, ADAMTSL3, RASGRP3, DCAF6, RANBP9, GAPDH, NID1, GALNT11, MEST, ADCY7, DGKD, KLF5, RBX1, GRN, C7, CA8, MAOB, CTIF, FADS1, MAGI3, ERVW-1, TGFBI, PTPN3, ENO1, GLDN, SESTD1, IFI6, ATP13A3, ITGA5, RCN1, SON, PNPLA3, EXOC6, SUCLG2, OSBPL3, NCKAP1, RPL5, UTRN, FNBP1L, DOCK4, ADGRL2, DACH1, NBEAL1, PGRMC2, PDZRN4, BACE2, VEGFC, IKZF1, BORCS5, PDE4DIP, PDE4D, LGALS1, FBXO32, GNB1, BAIAP2L1, TMEM163, COL28A1, SCIN, NAMPT, CLMP, DOCK11, TGFBR3, UST, FLT1, KIF5B, ANGPTL1, STX8, FMN1, ADARB1, TCF25, DPY19L1, PACSIN2, SEMA3A, FRAS1, TRIO, RAP1GAP2, ARHGAP31, ABCA9, GPRC5A, SPINK5, LGR4, CST3, APPL2, CFLAR, FAM168A, RASGRF2, GSE1, IQGAP2, SOS1, COBLL1, SEC14L1, NEK7, DISC1, SIMC1, H3-3A, CCNY, PLEKHA5, PDZD2, CLIP4, TXNIP, VWA8, CYBRD1, SLC2A1, S100A11, MRPL33, GDF15, ARHGAP25, STXBP6, TPPP3, MAML2, TCF7L2, ANO2, EXOC4, EMP3, USP46, GRAMD1B, PTH2R, ATXN2, ANKRD13A, GLUL, ZNF423, RAB8B, LSP1, ARID5B, ANKH, ENSA, MCOLN2, CLASP1, RHBDF2, PSG3, RPL18A, SH3BGRL, ADAMTS4, YWHAE, DGKI, UPF3A, ARHGEF17, TRPC6, CDIN1, NIBAN2, GUCY1B1, CNTN4, FOXO3, RAP1B, TXN, DLG5, MARCKS, RRBP1, ANKRD44, CASK, SELENOP, MARK1, S100A13, GRK3, IMMP2L, GABBR1, COL27A1, DDB1, RGL2, SERPINB6, PON2, AGBL4, ADRA2C, PDLIM5, SLC36A1, DDIT4, COL4A4, CHST11, NUBPL, RASA1, ARHGAP29, MOB3B, RASAL2, P4HA3, FABP5, TSC22D3, MICAL3, ERICH1, GNA14, PAPSS2, PDE10A, GAS6, BCKDHB, S100Z, WDFY2, MYL6, RPS6KA5, ATM, CAMKMT, MICAL2, TINAGL1, FARP1, SESN1, HSP90AB1, TMEM168, TMC1, MTDH, BMP2K, RAB3B, PSG4, KLF2, MYLK, DUSP16, SIAH1, GLCCI1, B4GALT1, MET, ZNF780B, CNOT6L, PLCL1, KSR1, PSG11, SERPINA3, LMF1, SSBP3, EDA, NRP1, MMD, ATP6V0E1, FBXW7, CRH, HTRA4, PHKB, EPB41L3, KCNT2, CTSC, MORC4, RNF11, S100A9, SLC25A37, XKR6, TLK1, MGST3, NLRP1, ASCC3, ACTA2, NAALADL2, ADAMTSL4, SGSM1, ETFA, SSR3, BCL2L14, CD248, TPD52, ATRX, RORB, ADAR, TCF21, MT-CO1, COL5A3, AAK1, NLGN1, HTRA1, UACA, ZNF532, C12orf75, SAMHD1, CLDN1, HMGB2, LATS2, ARHGAP18, ISM1, PID1, HBG2, PHF21A, EMP2, TGFBR2, RHOBTB1, HTT, IGF2BP3, AUTS2, AFF3, SIGLEC1, SLMAP, ZFYVE16, SLC8A1, FLT4, RANBP17, YEATS2, IL15, CCDC88A, RNF128, MAP4K5, PLIN2, TMEM65, ITGB1, SRP14, NFKBIZ, LARP4B, ANLN, SH3RF1, LDHA, THY1, JAM3, PAN3, LINC02798, GNGT1, IFI27, PCBP1, ADGRG1, TSPAN9, TSHZ1, GPC6, CCN1, NRK, MANBA, LDLR, PDE4B, CYP8B1, BGN, PTPRB, SCARB1, STARD9, MS4A6A, COX4I2, ANTXR1, CDH5, MME, FBN2, TFAP2A, LRPAP1, F3, PPP1R14A, ACER3, PTGER2, MYLIP, CRYBG3, CD164, RAI14, DST, MAP4, GATA3, TANC1, ADAMTS5, CPEB2, LAMB1, TGM2, PRICKLE2, EPS8, RPS19, ARF4, SEPTIN9, PLEKHA6, NPIPB15, MAOA, PSG1, CBL, PFN1, PTPRD, TCF4, RPLP0, UBL5, SLC4A7, LIPG, PSG7, IGFBP6, GATM, EML1, RPL9, SEC61G, CDK7, TMEM108, PIK3AP1, ALDH1A1, FNIP2, GRIK1, RGS6, NRIP1, RBP1, MAPRE3, IQSEC1, TXNRD1, ADAMTS1, DAAM1, ZNF69, PREX1, IL1R2, TASP1, CNR1, RNPC3, CLASP2, IGFBP1, NCOA1, CSRP1, HBG1, LAMB4, MCFD2, SREBF2, EPSTI1, EFNB2, PRG2, ARHGAP24, USP43, TREML2, PATJ, DPYD, KRT23, ZNF185, RPL24, SLC39A14, MAFF, IGF2BP2, RTN1, EDN1, SEMA5A, FCHO2, PLEKHA7, DDX60, RUNX2, HGF, TBC1D14, TAB3, NNMT, BNC2, SLC38A2, TDRD7, KRT7, SIPA1L1, NID2, MXRA7, RPL35, ETS1, CDH6, SH3PXD2B, PAGE4, ZBTB38, BICD1, PARD6B, CHD6, FERMT2, SERPINE1, POLA1, MT-CO2, VEGFA, IKZF2, PRKD3, CLEC16A, NCKAP5, PTBP3, TPM4, PPARD, GASK1B, CDC42SE2, SH3BGRL3, TOMM7, EGFL6, CD44, PRKCA, PLCB4, ESR2, SLC16A4, UBE2L6, RPL13, SMYD3, SEC62, NFATC2, IRF2BP2, DIAPH1, CCDC88C, PLEKHG4B, CNN3, TNNT3, TNRC6A, RPS16, KBTBD2, PRSS23, ATAD5, RNF216, PARPBP, SETD5, CAV1, CEP152, SPARC, GDPD5, HNRNPA1, ZNF638, MBOAT1, LTBP1, IGFBP4, ABCC1, PITPNM2, ALOX5, TRIM5, RHOQ, TTC28, MTAP, PPP1R15B, TYMP, VAV3, PPP1R16B, NUCB2, RGPD1, SRSF7, MFGE8, ACSS3, SLC18B1, SMAP2, STS, GPRC5B, SKP1, ABHD5, STT3B, FGF7, TPP2, ANGPT1, DCP2, C21orf91, MYO1B, PDGFRA, CALCRL, ARHGAP6, PIK3CD, ZHX3, ZC3HAV1, SPTLC2, TFPI2, SOD1, PTH1R, ERGIC1, GALNT17, KMT2C, LIFR, RABGAP1L, IFIH1, ASAP3, RPS7, CCDC102B, NCOR2, MGST1, DNAJC6, KRT19, EID1, MAPT, SLC22A23, DENND2A, FOXP1, TNFSF10, LAPTM4A, CLIC3, SCMH1, CLDN4, MAFK, MS4A7, MT-ND5, JMJD1C, WFDC1, LRRN4CL, LSAMP, CSPG4, TC2N, ROCK2, DTX3L, MSRB3, AMOT, TPRG1, GP6, REEP5, MMP2, UGP2, RERE, AOX1, ATP1A1, AP2A2, ZFP36L1, MCC, PSG9, RALBP1, CPVL, CTSD, RGS2, JPT1, FOCAD, RPS11, LMNA, ADAMTS2, PEAK1, FBLN1, SOX13, PLD5, PPM1D, DNAH8, HDAC8, ENPP1, XAGE3, RAMP1, MYL12B, IFI30, ARHGAP35, CPXM2, SIN3B, HSPB1, MCF2L, LRP11, LEPROT, CLNS1A, SLCO2B1, MBNL2, SOAT1, ST3GAL1, CDYL, EGFLAM, BZW2, KCNMA1, ECT2, AGPAT5, CHRM2, ARL15, HSPA1B, SLC9A1, GUCY1A2, ANKS1B, EPHA4, NUFIP2, SHTN1, INPP5A, ZFHX3, RPL36, EVA1C, NEK11, RPL23A, ACOXL, NRCAM, SLC22A3, RPL37A, MGLL, RPL27A, SAMD9L, LRSAM1, NXN, FCGR2B, PGR, CITED2, SWAP70, PLEKHG5, JAK2, MT-ND4, RORA, LNPEP, NUP153, TRPS1, FOSB, SPP1, SDC2, DMXL2, NFE2L3, TBX4, KCNIP4, ARHGAP17, TLE1, PIK3R5, SPON1, IRS2, JDP2, OSR2, VCAN, THSD4, RASSF4, ACSL1, FSTL1, MVB12B, IGFBP3, PLOD2, UBR4, NEXN, FUT9, UBE2B, DTNB, CCN2, UBL3, TMEM37, ITSN2, HBA2, TSPAN5, PCDH11X, AP3B1, PAWR, MAP1B, KIF2A, MEOX2, SGPP1, MAP4K4, NFIA, RNF130, HSPH1, MARK2, SPIRE2, CYTH1, RBPMS, CYP11A1, PALMD, PDE1C, TLE4, PECAM1, SPIDR, NDRG1, BTNL9, GPR78, ARAP2, TGFBR1, PARD6G, SCUBE2, CES1, BMP6, DMXL1, SNX9, BLTP1, CGGBP1, LARGE1, CEP112, QSOX1, ASTN2, PCDH18, NHSL1, SH3BP5, GNE, KCNK3, HEXB, SLC19A3, ATF4, MT-CYB, MFAP5, LAMA3, GPX3, ADAMTSL1, TINCR, AKAP12, ANKS1A, COTL1, RPL15, OSMR, SFMBT2, MCAM, YAP1, JADE3, DIPK1A, PTK2B, PTEN, IGSF1, KRT18, FGD3, HSPA5, F2R, IFIT1, PLA2G5, MAN1A1, HOPX, EPB41L4A, ST3GAL4, MFSD2A, AGAP1, PDXK, TANC2, OGDH, RALYL, MTMR4, RAPGEF1, ZNF292, GLS, ZNF91, SH3RF3, ATRNL1, MFSD1, GADD45G, CRACD, QTMAN, GRK5, FYB1, SVIL, DNMT3A, EGLN3, INSL4, ADGRL3, FADS3, HSD3B1, CAMK2G, ADAMTS19, IGF1R, DENND1B, MGAT5, NOTUM, PRKCZ, AFF2, GTF2I, RXFP1, TSC22D1, RPL39, CMIP, GPR158, LRRC63, FURIN, TMEM266, PACS1, TNIK, PRLR, KIAA1217, GRIP1, LMCD1, ZNF331, TCF7L1, HECTD1, SP110, FAM193A, CHSY3, CYP19A1, RPLP2, GAS7, ALPP, ABCA5, CAMK1D, C3, CDKN1C, SOX5, HERC4, COL4A2, FRMD6, RAPGEF5, ACTB, KLF6, ODF2L, CCDC7, ZDBF2, PRKD1, AGTR1, HIVEP3, ZBTB16, NAV3, SIGLEC6, KCNQ5, HLA-E, SPART, DOCK9, TBCD, DAG1, MAN1A2, TCIM, RGS20, MEIS1, CEMIP2, ZEB1, RNF111
Column: 41556_2023_1169_MOESM3_ESM.xlsx-Supplementary_Table_6-DEGs_from_all_Cell_Types_in_the_snRNA-seq
Caption: chromatin states of patient and control samples at both bulk and single-nucleus levels (Fig. **1**)  Supplementary Tables 1–9

Paper: PMC10344786
